Paper: PMC4361002
Gene lists read by software from the paper's tables and supplementary files (Rummagene). Names were converted to human gene symbols, whatever the organism studied; row order is not kept.

Column: v1.xml-Table_1-Gene_Name
Genes (5): BMPR1B, BMPR2, GAPDH, NANOG, POU5F1
